Paper: PMC5356888
Gene lists read by software from the paper's tables and supplementary files (Rummagene). Names were converted to human gene symbols, whatever the organism studied; row order is not kept.

Column: oncotarget-08-3364.nxml--Fragment
Caption: To screen viral transcription motif of p2**1**  The primers used for screening promoter motif are summarized in the tableF1ReverseF2F3F4F5F6F7F8F9F10
Genes (8): F8 F2 F9 F10 F7 F3 ATP5PF F5
